Paper: PMC7788890
Gene lists read by software from the paper's tables and supplementary files (Rummagene). Names were converted to human gene symbols, whatever the organism studied; row order is not kept.

Column: 12920_2020_Article_850.nxml--Genes
Caption: mutation panel test revealed multiple deleterious somatic mutations, such as the driver mutations, KRAS Q6**1**  Genetic alterations detected in the patient’s plasma and tumor biopsy specimensBRCA2KRASTP53APCCCNE1PIK3CAPKHD1SOX2STMN1TERCTUBB3
Genes (10): APC, BRCA2, STMN1, PKHD1, PIK3CA, KRAS, SOX2, CCNE1, TUBB3, TP53
